Paper: PMC11155297
Source: Rummagene, which extracts columns of genes from supplementary tables. Genes are given as human symbols even where the study used another organism, and not in the table's order.

Column: fpls-15-1402218.nxml-Table_1-State
Genes (9): AQP1 AR BSG CASP4 CD44 COX5A ELANE ERMAP KY

Column: Table_1.docx-1-State
Genes (12): AQP1 AR BSG CASP4 CD44 COX5A ELANE ERMAP KY MCAT NDP WHRN
